Paper: PMC7025707 (part 2 of 2)
Source: Rummagene, which extracts columns of genes from supplementary tables. Genes are given as human symbols even where the study used another organism, and not in the table's order.

Column: peerj-08-8504-s002.xls-gray-genesymbol
Genes (2437): ZNFX1 AMDHD1 SLC4A4 PALM3 KMT2E TOP1MT GUCD1 IMPDH2 STAU1 ZNF655 CDC42SE1 NPNT TMEM260 BEX2 MAP3K2 RPS6KC1 FAM114A1 SDHC YIPF5 SMAD2 CARD19 ANO10 MT1HL1 MRPL45 LYRM4 PCGF6 SNRNP200 AEBP2 TOR4A TMEM219 MRPL19 TRMT10A TET1 TOX3 UTP23 MTM1 TXNDC11 NFYA NUDC CDIPT OLA1 TENT5A PLA2G12A FADS3 KIAA1671 GPRC5B RSBN1 PAQR8 CRAMP1 TMEM14B AGR2 PHETA2 CCDC186 FCGRT ATP9A TMEM80 EIF2S1 BKGD ADGRL1 TMEM176A ARPC4 ZNF565 PINX1 FBXO41 SCP2 ASCL2 SLC5A3 CTTN NUCKS1 PPP1R35 PPID LYRM7 YIPF3 CLDN12 SHISA5 PPM1L CEP41 LCA5 ZNF37A WTAP LCLAT1 PTK6 SLC25A44 ZMYM5 CHCHD4 RORC GATD1 KDM2B ARMCX5 YY1 STK31 IFNGR1 PLEKHA7 ZNF224 QSER1 SQLE DENND4C BRPF3 EXT1 C11orf71 TMEM256 ZNF343 MISO1 NFYB RIPOR3 NR4A2 MOSPD1 CYTH2 GTPBP8 JUNB PNPLA8 GDPD1 TMEM231 TMEM87B TRIM7 C19orf33 EXO5 NIPSNAP2 SESN2 FAM186A FRMD3 MIA2 WDR89 TMPRSS2 APTX FAM217B SNRNP25 CPNE2 PEX2 RAB7B NKAP ELP2 ZBED11 CHAMP1 BNIP3 SLC44A1 SHPRH RCAN3 ADAMTS17 SPATA17 POLR2L FUT6 GTF2IRD1 ERI1 MUC17 PTAR1 ID2 NAT14 ENPP6 ALG13 COL22A1 NQO1 CMAS GPALPP1 SBF2 CARD11 AGR3 FN3KRP SAMD13 CNKSR3 FAM43A ADD3 SCOC ZNF684 VSIG2 VPS35 NDUFAF6 MIER3 IFIH1 NHSL1 WDR27 PRKCE CSNK1E CTTNBP2 PPARD ATP6V1C1 RPUSD4 TM2D2 EFCAB7 GPHRA HDAC8 DNAJA4 AGO1 KCNK6 AJUBA C8orf82 CDC42SE2 SLC25A37 ZC3H12B CLCC1 EPB41L4B ASMTL RAB21 TCF7L2 NET1 KCNJ3 AKR1C1 PHACTR2 C11orf86 ANKRD12 SH3KBP1 FAM3C ZNF395 MAPK9 HELB CFAP221 SLC35D3 CD55 TEAD2 GPCPD1 CARHSP1 PIP4K2C FAHD2A MRPL24 MICU1 PFKFB4 SLC45A3 TMEM168 CCNQ DMKN HAS3 MVB12A MFHAS1 NDUFS3 PAPOLA LYPLAL1 GORAB QRSL1 LPGAT1 NR2C1 BAX RFXAP C5orf46 GBA2 KLHL28 DRC8 RNF141 PAWR HINT1 SALL1 L3MBTL4 RGS14 SFTA2 LIAT1 SF3A2 PKN3 PPP1R21 EMILIN2 MET CCDC88B ADAMTS15 VAMP4 TSPAN5 TTC8 ERP27 CLN8 KCTD21 IHH SCCPDH DCAKD MLYCD FCSK AKR1C2 MRPS25 MAFK ARAP3 PNLIPRP2 MGST1 ZNF354B ATF6 WDR53 PPP1R14C KIF16B RMND1 RBAK CAPS PPIL4 SPTLC3 PNPLA3 CFAP119 MBLAC2 ETNK1 TAF5L EEF1AKMT2 CASK PIGR BCAS4 SLC17A5 MAGEF1 PCID2 JPH1 SELENOS VDAC2 PHPT1 NUTF2 MKNK2 PGRMC2 WDR90 LSG1 RBM41 CMTM7 MED29 WDR41 CD24 ANXA9 RPL27A SMOC1 NSMAF CMTM6 NADK2 STRADB RNF114 ACTR3 TNKS2 SNX16 CLSTN1 ANKRD16 TMTC4 PRKAB1 CEP164 PFKFB2 ZNF254 ODR4 PRDX5 OTUD6B PABPC1L MBOAT1 INTS8 ETFDH PAN3 MICALL1 IMMP1L NIPSNAP3A HSD17B12 B3GNT6 DCDC2 IP6K2 TPD52 MCTP2 PLP2 ATP5MC3 ZNF550 MPND SIKE1 PASK AIFM3 ZNF575 DGKQ HACL1 KIF23 FAM241A CARD6 FZD3 MED31 DPP4 CHD7 GSR HS2ST1 ZNF281 SESN1 TBC1D24 AKAP19 EPHB3 ENTPD5 ACY3 EDEM3 TRIAP1 LNX1 PRKAG2 FOXQ1 ADTRP MTERF2 AGPAT5 FOXA3 GPHN MTO1 AMZ2 EEF2K VSIG10 RETSAT HACD2 PRAP1 CEACAM7 RBM39 C1orf21 TMEM184A SAR1B SLC18B1 UBASH3B CXXC4 SYAP1 TRMT1L CAAP1 YPEL3 RIOK1 FAM221A CYCS NICOL1 WIPF3 SERAC1 RAB27B MICAL1 SNU13 ATAD1 STARD10 DCAF4 CCNL1 TMEM181 CCDC85C DIPK1C AK4 PLEKHA5 RNF19B ITFG1 ZXDA EGFL7 FAM24B PAXBP1 SLC39A10 CPSF6 PHF5A HELZ RETREG1 ZMYM2 FAM161A CAPN5 RASAL2 KRT80 TMEM42 BLOC1S6 GALNT2 ARHGEF28 SLC40A1 CHPT1 BMP4 KLHL12 SPRY1 ARFIP1 HKDC1 CLDN1 DPCD RBBP4 SEC16B PAK1 MTMR11 CDC42EP5 AMN1 KCTD13 LYSMD4 ECSIT CA12 SYT13 ZNF697 DCAF10 TPPP3 PDE4D TESC COMMD8 ASPH FGF18 PTGR1 JOSD1 FOXC1 ZNF280B EEIG2 PTER COL23A1 FXYD5 SLCO3A1 FAM222B TMEM60 SETD6 CHFR CCNYL1 RFC3 TMPRSS4 FAM110C CYP2C9 ABI2 DISP2 GPAA1 CSPP1 ZC3H12C LGR6 USP54 C9orf40 STX16 NFU1 SERINC3 SLC35H1 CKLF TRIM25 OXNAD1 NRARP TMEM237 CNTNAP3 PGBD4 SMARCE1 GNG12 SLFN13 PHKA1 XPR1 GEMIN8 RILP VEZT ELOVL1 CEP19 B4GALT7 MRPL1 ZNF511 BRD7 SPRTN SEMA4F TC2N EFNA5 PGAP1 RWDD4 LRATD1 SLC44A2 ZC3H15 NDRG3 KIFC2 PKIB BICD1 LAMP2 FBXO28 SLC35B3 OAT SIN3A LGALSL FBXL16 MEX3A PXYLP1 RAP1GDS1 PPP1R13L TMEM14A GPR157 IDH3B CMBL CROT FOXN2 EIF4E C17orf78 PRKAR2A USF1 GABRB3 AGTRAP SPPL2A PCYOX1 METTL14 ZNF148 YOD1 AIP HYCC2 PRRC2C ANKRD37 SAT2 ZSWIM3 RNF34 PIGM NBEAL1 CAMK2D COCH RBM15B TLDC2 KLHL7 SLC2A4RG WDR24 AK9 SDHAF1 DNAJC12 EGLN3 PDGFA STK36 ADAP1 SDCBP2 INPP4B GHRL CNPY3 SAR1A GPR153 PGM2 ZBTB42 CLCN5 RPRD1A NFXL1 RABL3 GLB1 VPS4B ABL2 RFX6 RPL22L1 MED11 IFT172 C2 IFT46 FAM174A TM7SF3 UNC5CL SERBP1 HACD3 GTF2A2 SFTPA2 CABYR ELP5 ZBED6 MORN4 SOCS6 TBC1D32 RAB3D PLXNA2 DENND10 DEPTOR ATL2 TXNDC16 CLDN2 ZNF551 UBE2K ZNF678 PTPRJ UNC93B1 FLVCR2 CYB561D1 HIBADH LONRF1 IGF2BP3 HOXB8 ACSL5 ZNF12 MAN1B1 C15orf40 TP53 IRX2 ESRP2 DHRSX DENND1A ZNF706 ERBB2 MYO10 PIK3R3 NMNAT1 ZBTB10 MOB1B SPIB THOC2 SOX6 TMTC2 MRPS6 AS3MT MEA1 ANO9 PRXL2A RAB11FIP3 CRACR2A HDHD2 FHIP1B ATP11C TENT4B NPDC1 TMEM126A TP53INP2 ARRB1 SDF4 SALL4 ZNF627 LMNA SLC38A11 STXBP5 TNRC6B PHACTR3 REEP6 NRM UPRT FGD4 S100A6 RPA2 RASGEF1A PCYT1A TMLHE CCDC191 ZBED3 RALY RAB26 KCTD20 SMAD1 ZCCHC10 ZBTB7C PGC SANBR C1orf116 GFPT1 IRX3 CPAP VRK2 PDIA3 CPPED1 HSPA5 SPATA18 HIP1R LTN1 TCAIM ATP5IF1 GNA14 POC1B DARS1 ZNRF3 SLC39A11 INSR ARL6 C6orf141 FOCAD TAF1B MED16 ZNF608 ZNF124 TGM2 NDUFS7 C2orf68 KTI12 CCDC117 CABLES1 GON7 ACOT4 SLC16A9 RRM2B ZNF416 USP45 MAVS CRELD2 BHLHE40 LYPD6B CPLX1 COLGALT1 METTL8 IFT57 BCCIP PTGR2 PCDHB16 MUC20 ARHGAP35 SERPINB1 NUDT6 PPARA MDM4 FNDC4 FANK1 TMEM163 ZNF649 TNFRSF21 RIPK3 ARSD MIMS2 TPRG1L DIS3 NGEF CNN2 COL27A1 PRSS33 FAM3A SCGB3A1 SS18 CFAP44 AK3 NUCB2 ZFP36 HSD17B4 DERA MRPL32 APPL1 MCCC1 SYNPR TEP1 KBTBD7 PHF20L1 HS6ST2 NEIL2 ZBTB35 CFAP36 PCDHB5 GAREM1 MYO7A PDSS2 SMAD3 BBX DNAJC15 DHTKD1 AOPEP NEURL3 KLC2 NFKBIZ TYW3 ARMC1 SENP5 FHDC1 USP46 LPCAT2 ZNF462 PPP4R4 TMEM139 ANAPC1 HABP4 OTULINL KANSL1L TRIM37 LRRC58 JUN PLCL2 PCDHB14 SLC5A9 HAUS4 IL17A STK25 RALA RCOR3 PIGV GARIN5A ZNF670 GRHPR BEND7 CT83 VAPB SQSTM1 TMEM201 RALGAPA2 ELAPOR1 DNAJC1 SOX8 TBCB ZNF320 KCNMB4 SIRT1 RP9 SMPD3 ZBTB44 SOX4 EPS8L1 RASA2 INPPL1 SRA1 SAMD5 HADH CLIC6 ZNF823 MBTD1 NNT HINT3 SULT1C2 ZNF585A ARHGAP19 LAMP1 TMEM185A VANGL2 C8orf33 CELSR1 RARS1 ZNF764 USP28 UBN2 RNF13 GALNT10 IKZF2 ENO2 NKD2 ACE ALKBH2 TIMM21 MARK1 GGTLC1 FABP1 MRPS22 CNTN3 NR1D2 AAK1 MXD1 HOXC9 ZSCAN21 NIPAL2 GALNT12 POU2AF3 AFG2A ALKBH6 TET2 EDEM1 C19orf12 PLEKHA6 CMPK2 ZNF606 MBIP FBXO16 JDP2 BRD10 SLC12A7 KLHL36 RBP5 GMPPB AREG SMG5 GZF1 DDX23 THRB GAS2L1 HOXD10 LTBP3 DLD FAM222A TRAPPC1 EMC10 PON2 SGPP1 OPN3 MANEA NFATC2 SLC12A2 ZNF319 CYB5D2 ALDH2 CREB3L4 STK33 CCL28 PTPRG CHCHD5 OSBPL7 CERS4 KLHDC9 HIPK2 NANS BCR APPL2 SMIM24 CDK8 ANXA11 GNAQ METTL21A TUBD1 ZNF614 ECHDC1 USP9Y ACTR6 COQ10A MFSD6 FAT1 GBA3 CIMIP2C BCLAF3 ZNF197 FXR1 NHS GOSR2 SCIN HSCB KLF3 SLC7A5 NAA20 CAPN13 MECOM THUMPD3 ELAPOR2 ZCCHC2 ATP13A4 AGBL5 CRIPT SEMA3F WHAMM RAVER2 CAPRIN2 ZNF227 ZHX1 PALS1 GFM1 SKAP2 NDUFA8 FOXP4 GTSF1 TMEM54 DNAJC3 PARM1 H2AZ2 BEX5 SOX2 SERINC2 TXNL1 GOLT1B ZSCAN2 KICS2 PM20D2 CYP39A1 GAK PPP2R2A METTL4 INSIG1 ASB13 RHEX TMEM263 RNF157 CDC37L1 CYP4V2 RRBP1 RBM12B TOB1 CHRAC1 OSGEPL1 NETO2 MTREX RIT1 LOC389831 TMEM38B SRM ZNF776 ACAD9 DNAJC25 DYNLL2 BATF2 CEP20 RTN4R DISP1 STAMBPL1 GALNT1 C18orf21 EDEM2 C11orf24 DYM BICRAL SLC41A1 ENTPD4 MOB3B ALS2CL NANOS1 NKX6-3 ENPP5 ZNF133 POC5 SLC30A7 LMAN1 LDHD IER5L NAPB ZNF251 PTCD3 IER3IP1 FNIP2 CYP4X1 CRLS1 COPS5 CNFN CHURC1 RAB24 HSP90AB1 FAAH2 ARAF NT5E PPDPF CHST5 LYZ TRIM35 FRS2 TMEM79 TRNT1 PBLD KLF6 POGK GDE1 NMRAL1 SLC22A15 ANKH MPV17L2 TJP3 TNFRSF19 ORAI1 PBX4 DBR1 SMAP1 HUNK ALG10B LMBR1 FAM107B SMIM14 LFNG PLPP5 NT5DC1 F5 DNAJC30 PBDC1 NSMCE1 CACHD1 SULT1E1 PLCXD1 IFFO2 NUDT16 ELAC1 HOMER1 HYCC1 EHF RAB3B RELCH KLHL29 CDK6 JKAMP ALG10 NOA1 DUOXA2 MICAL2 MRPL22 MYCBP2 RBMS2 TNFRSF12A WASF2 EEF1A1 DOCK7 PHYHIPL BCL11A NAPEPLD NDUFB9 HBEGF RPE ZFY EPC1 GSPT1 HDAC2 IFNAR1 UGT2B28 SIMC1 PYGB PPIL6 PPP4R1 KIZ TXLNG ULK2 PROSER2 MTDH IGF2BP2 ZNF711 ZNF747 ZNF570 CCAR2 ZNF30 PRDM16 ZMIZ2 MRPL10 SIRAL2 ISCA2 GSKIP TATDN3 MTAP UXS1 NALF1 MICOS13 TPD52L2 DNAJA2 DNM3 RBM5 GALNT6 MRPS21 RPS6KA3 TAF1D DYNLT2B PABIR3 TAF2 MACROH2A2 RHOF TRAPPC11 CBS UBL3 LUC7L3 C12orf60 MRPL30 USP38 GALNT5 FBXO25 SET SGMS2 KDM4C POP4 CBLB RPL7L1 TDRD5 TRIM2 SPIRE1 UBA2 MKKS ANXA4 ASPHD1 RFX3 SDSL CXCL16 DPY19L4 THEM4 REG4 FBXO31 ABCB10 CLHC1 FMNL2 ZNF302 C12orf75 LRRC8A RBP2 TTLL6 GLG1 PLEKHS1 MTRF1 TSN IFT74 SIX4 MTMR10 MRAP2 NUDT21 OAS3 EXOC3 ABCC4 UBLCP1 AIF1L SERPINA1 QSOX1 TMEM164 BEX1 NDUFV3 BNIP1 MELTF GNL3L NOSTRIN EDN1 CST3 EIF2S3 STIM2 SBK1 SLC60A1 IVNS1ABP ACTRT3 TXNRD3 GPAM CACNB3 IGSF22 BRWD3 SUCLG2 WARS2 VSIG1 FBXO8 SRD5A3 KLHL15 MORC2 PDRG1 ENPP1 MUCL1 NSMCE2 WIPF2 GSTT1 SCAND1 DNMT3A SHISA6 ADPRM KRCC1 ZGPAT CIAO2B ELOVL6 CLIP1 C15orf61 ZDHHC3 MAP3K4 NEDD4L ZNF485 ISOC1 RPAP1 CUL4B SLITRK6 INTS6 METTL25 CIPC GCNT2 ZNF883 CFAP418 FAM234A HYLS1 AQP3 DNAJA3 SSR1 SPMIP4 SYK LEAP2 UGT2B15 KHDC1 FAM76A PRR15 TMC4 ETS2 CLTRN MAP7D2 TCEANC COQ8A SLC6A20 WDR54 STN1 AIMP1 MIGA2 CCDC25 CEP295 DUSP23 GTF3C6 ZNF275 CWC25 CHCHD6 FBXO6 ZNF558 CRACD KIAA1586 HSD3B7 DELE1 VIL1 SCFD2 C6orf52 SCAI TASP1 LUC7L2 ARHGAP42 HEBP1 TMC5 LPCAT1 GDAP1 PTGS2 KLK1 GDI1 NUP214 TFCP2L1 CSRNP1 PRR5 NME7 PPP6C ARL1 MAN2A1 ARMC8 ADCK2 CFAP300 ATF1 SREK1IP1 G6PC3 IPO9 NDUFS1 KRIT1 FSD1L NAXE CCNT2 FLRT3 GRSF1 TIMM29 TOMM40L SYNCRIP FTSJ3 RPP14 ACCS SORT1 CERT1 PEX39 ACBD6 ITGB8 LRRC75B SINHCAF STYX TMEM98 GALNT7 AGGF1 STON2 ACSS1 JAG1 FAM3B DOCK5 SIRAL1 NANP ITFG2 ZNF682 DGKH CA13 MARVELD3 SLC7A2 TMBIM4 ANP32E ZNF572 CCNI LMBRD2 ZNF770 FAM177A1 SYCE1L NAA16 IFT52 CSDE1 BMAL2 CPEB4 CHMP1B CHN2 PGM2L1 ADRB1 PHLDA1 TCAF1 SLC51B USP14 SCPEP1 COP1 ARHGEF37 GLYR1 RAMAC COG3 STK32C GRK3 GPR160 ZBTB2 GSK3B PPP2R2D BTF3L4 ZC4H2 NAA38 NDUFC2 ZG16B TBL1X TRABD2A HENMT1 NFAT5 YTHDC1 PLBD1 FMO3 VPS13A TATDN1 DMXL2 MIMS1 ARMC10 PRXL2C LYPD6 HES6 HNRNPR SLC35F5 VNN1 KAZN TIMM8B TP53RK SLC49A4 ABRAXAS1 DACH1 SEMA4B SRSF3 NRIP3 REX1BD AP1G2 ASCC1 SIX1 XG IGFL2 IFT22 RAB36 CDKN2AIP TREX1 LPAR3 SH3RF2 MSANTD4 UBAC2 KANK4 CDADC1 DCAF6 MMD POGLUT1 SLAIN1 ONECUT2 BICDL1 AMIGO1 IFI27L2 ESCO1 CP CDIP1 ZNF630 ZNF286A DHX32 IER3 OCIAD2 ZNF850 TSEN15 KCTD1 FAM81A CYP2R1 JADE1 CHID1 SC5D TANC2 COG5 VAV3 TMEM44 SLC25A43 NGRN TRAK1 PARP9 DPH5 IDNK MIEN1 SLC44A3 CYP51A1 TNFRSF10A EIF4EBP2 C9orf152 PIWIL4 CAT MTHFR RWDD2B PDZD11 PPP1R3E C22orf39 THNSL1 TMEM39A CTNS TRPM6 GGT7 MLPH ZNF827 UGT1A6 ZNF581 TRMT6 AKAP1 ASPHD2 ZNHIT1 TMEM254 SYT17 LAPTM4B MTMR6 SPHK2 PEX6 SRGAP2C MYNN NMT2 FRMD5 HYI TINAG VCPKMT RHEBL1 ZNF700 KLF13 WDR36 HDLBP ACP6 STEAP2 CAPG NRDE2 STARD4 KIAA0232 COX11 ACBD5 PEDS1 CIAO2A CES3 HACE1 CACNA1D STX19 ATP6V0D2 PAGR1 CFAP263 TIGD1 LARP4B SYTL1 ODF2L PLD1 ATXN7 OSMR PPM1N KPNA4 PNKP VKORC1L1 GFRA3 IYD SUSD4 TMEM218 DRAM2 EXOC6B TMEM205 LIG4 LSM11 DCBLD1 ARHGEF19 SEL1L DCAF16 CCNDBP1 DNAJB14 SMARCAD1 SAMD9 ATP8B1 FGD6 CSTB SHROOM3 PRLR CXXC5 ZNF300 PRKD2 ADNP TDRKH SPATA33 COQ5 RAD1 CTBP2 EVA1C ZNF704 ZMYND12 KMT5B TLE3 CEACAM5 PROM2 ZC3HAV1 SPIN4 THAP9 KGD4 BTBD16 ADH4 CHMP5 CBLL1 TMEM38A RHOD BLOC1S5 ZNF680 RASD1 SIDT2 USP30 ZNF783 ZNF652 CELSR3 ENKD1 BCLAF1 PCYOX1L USP31 GMEB2 SMYD3 SNAPC3 AASDH PPARGC1B ICE2 ACADSB TSKU PPP1R1B GJB2 ZNF488 SEC22C SIRT7 FKRP ALKBH3 MPZL2 PABIR1 GABRA2 USP13 ELOVL7 TMEM37 RPL37 TMEM167A MGAT4A HOXC10 TIGD7 HSH2D UGCG KLHL8 AKR7A3 PSME2 GGACT ZMAT3 ETV4 ARHGAP26 UBR5 ZNG1A CFI PDIK1L RNF145 CXCL17 NBL1 YAP1 SLFN5 CISH RHBDL2 ZNF785 MPHOSPH9 EVA1A INPP5F HEATR5A ABCC10 BOLA2 SOX13 SPCS3 IGFBPL1 CHLSN FAM3D CGAS BLOC1S4 ITPRID2 SGPP2 PGBD3 C18orf32 GALC SGK2 DCPH1 PIGN MRPL2 UBXN2A ARGLU1 APOOL ESD KIF26A FAM135A LRP11 POLR1E TIAM2 GYS1 SLC26A2 MT-ND6 UQCC1 CBR4 B3GALNT1 MSANTD3 CD47 CCRL2 KDSR PPCS DNLZ XXYLT1 DTX3L HILPDA SHD IQCB1 SLC25A40 MZF1 KLHL27 BBS12 TGIF2 ZNF322 TTPAL FAM114A2 ZNF875 SLC28A3 GULP1 ZBTB41 CCDC6 RTL6 MFSD11 SPTLC1 GLOD5 AK7 AGO2 SAV1 KLK10 SNF8 MOGAT2 SNX24 ELF4 CCDC167 CHCHD10 DENND6A HOXA13 FUT8 RBM25 HEY2 GK MTRES1 ARAP1 CALML4 MAFF FAABTP MOCS2 FASTKD2 EPB41L4A VPS50 OTUD1 SPOPL ZNF561 TMEM64 DNAJC13 FERRY3 TTYH3 TRIM47 GKAP1 GJB6 CLDN23 MIF4GD PTCD2 SLC51A TLCD3A BTBD8 FDXACB1 ENC1 ACMSD RCL1 EEF1AKMT1 SLC22A23 ARL9 KCTD14 THOC6 BORCS5 LGTN TMCO4 USP16 GPSM2 PCDHB2 CEP192 CCDC125 CHRM3 BPIFB1 PKDCC UBA6 EIF2AK4 ENTPD2 IL20RB OSM ASPSCR1 TEX11 ZNF529 SEZ6L2 WDSUB1 DHX40 TPPP ERRFI1 USP27X POMGNT2 ABCC3 CAPS2 CSTF3 KLHL24 CTNNB1 RNF19A GART RTN2 ZNF260 MAK16 TAPBP ARFRP1 ATF3 SFI1 AXDND1 CNOT7 MAF1 ERGIC3 S100A16 SMIM20 CUL5 WDR35 LZIC HBB ZNF18 DOCK6 CNOT3 ZNF703 ISX TACC1 NIPAL3 SLF1 DMAC1 TMEM266 ZNF597 LEMD1 SLC35B2 ZBTB34 ZNF605 ZIC2 NPAS2 SLC16A10 APBA1 SETX ZNF607 BRCC3 TMEM248 SCAND3 GALNT18 FBLIM1 MTMR12 KLHL9 ARHGAP21 UQCC4 TGOLN2 NOL8 USP40 CEACAM6 TSLIG1 TMEM116 C1QTNF12 COXFA4L3 AADAT JAG2 SLC27A1 KCTD9 SPATS2 GIN1 IFRD1 LRRC28 REPS2 CCDC88C RNASE1 NDFIP2 PAOX TM9SF3 RPL13 ALDH16A1 CNDP1 LMO4 VCPIP1 ETV7 STAM2 CORO1B TRIM13 BRF2 ST3GAL1 GRAMD1A FCAMR SLC26A11 PTRH1 RTN4 HAPLN1 CABLES2 MCEE TMEM120A SLC44A4 LRP10 SLC9A7 CDK5RAP2 ADGRG7 LRMDA RHOBTB3 CBX4 YBEY DEPDC7 SLC41A2 CYSTM1 TMEM128 SPNS1 RRP36 HNF4G LACC1 TMEM107 TIMM9 WNK4 RALBP1 MYO15B UQCRB SLC37A1 N4BP2 ERICH4 NMUR2 R3HCC1 PGAP4 ZNF658 PPIL3 TSPAN12 ZFAND2A SNX9 ZNF738 IMPACT CLDN15 LINGO1 SLC25A33 USP3 ORMDL3 TXNDC17 ADSS1 GXYLT1 ZFAND1 IVD TSEN34 DUSP3 TMF1 NAGS DENND5B ORMDL1 UQCC6 SPATC1L GABPB2 CAPN12 LRRC75A PARP6 COPRS METAP2 PHF13 CCT5 KIAA0930 WDR11 MUC1 TECPR1 ZNF618 ABHD6 SLC37A3 FAM162A POLR1F CBX2 ZNF596 ZNF397 TBCEL ABHD12 RFLNA SLC6A19 PLD6 TPRG1 CLCN3 SMIM19 STOX1 ZNF768 SIGLEC15 UNKL TMEM144 NUDT9 PCBD2 ARB2A SPATA20 LBR ASAH2B EIF3B PROX1 PTPRN2 VIRMA MYSM1 MAGI3 MIPOL1 RAB5B PSTK TMTC3 ARV1 GCFC2 BLOC1S2 ITGB6 NAPG RAB6B RNGTT ZNF256 CDC73 TTC9C B3GNT7 COQ3 MITD1 HDIP1 DYNC2LI1 EPOP PLEKHH1 ARL13B ZNF93 CPM BRMS1L BTBD7 FREM2 ITLN1 DAPL1 UGT8 TAF4B PUS7L AHRR LCORL BAIAP2L2 ACSL3 SEMA5A RAB15 TMT1B MRPL21 DSC2 TMEM129 HIKESHI ABHD14B MGA PTGR3 D2HGDH FSCN1 MCOLN3 KCNK10 ABCD3 TUBGCP5 LARGE2 DPP7 LLPH POMT1 SPNS2 PANK3 EPHB1 PDGFD NSMCE4A MGLL ADAT2 LRIG3 FAM174B SELENOT UBFD1 MAD2L2 SLC2A12 MUCL3 APLP2 MGAT4B ZNF85 FOXO3 SUSD1 TNIK IGF2R TRAPPC5 SLC38A1 CXCL8 NDUFAF5 EPN3 RAE1 SGSM1 MRPL54 ADPGK NSD2 ZNF182 FAHD1 ENY2 CEP70 CYP2S1 NFATC2IP CDV3 MYG1 EFHC1 CMTR2 ATP5PB ABHD2 NADSYN1 RASSF6 PAAF1 SEC11C LAMTOR3 POLE4 PCGF5 MED30 PHF14 PCF11 BAG1 OMA1 AGA COBL ATP1B1 PLPP6 KLHDC7A GGT1 SHKBP1 MTA1 PPP2R3C LYSMD3 KIF3A WIPI2 STK26 PRIMPOL PDP2 SLC25A51 ISG20 LRPAP1 RB1 LRRCC1 TMEM92 SH3BGRL2 RPL26L1 RICTOR TFEB APCDD1 ELP3 CYB5D1 ZBTB26 RHOU CABIN1 BACC1 ACER3 UHRF2 HSP90B1 NAV2 MRPS10 ANKRD39 SUMF2 ZKSCAN1 KBTBD3 CAMTA1 TSGA10 TNFRSF10D CELSR2 SNX30 MPC2 FAR1 SLC25A25 PHB2 LRRN1 SYTL2 SEPSECS SERTAD1 ZBED1 TTC32 KBTBD12 UBXN8 LAMA1 DNAH12 TRMT11 DTD2 ABLIM2 VMA21 PTGFRN ZNF518A MFAP3 ZNF75A TLL2 FBXL15 FAM219A LURAP1L IFNGR2 GCOM1 TCEA3 MCU DNALI1 DENND11 RAPH1 ZNF512B PPP1R10 PHETA1 VPS37A COPS6 SGK3 DDX20 KBTBD6 GOLPH3L GNA11 ASRGL1 ESYT2 GLMP SH3RF1 C8orf58 TMPRSS3 DUSP16 BCL11B SCAPER ZNF451 RSKR ST6GALNAC1 SERPINB6 NHLRC3 SEC24A RNASEL SENP8 CIMAP3 SCML1 RDH10 SLC9B2 ADIPOR2 HEATR5B RAP2A HES4 DUSP4 ACVR1C ZYG11A IL1RN IFNLR1 RNFT1 SPSB2 POF1B TEX264 SPRR3 MYDGF FNDC3B ADCK5 LPAR5 EIF2B3 PTPMT1 RSPH3 NOM1 CCND3 GBP3 KCNE3 CYP3A43 HHEX FUT3 DIDO1 AQP11 HAUS1 PRPS2 SOD2 MINDY3 CDKN1C INO80E HPGD RIOK2 BBLN BBS2 ZNF624 TMCC3 IFT80 MTCP1 DNTTIP1 TLCD2 C1GALT1 SPMIP6 TM6SF2 MPHOSPH6 MRPL43 PRMT6 STXBP6 TMEM182 NDUFB10 RPS23 ATG16L1 CNIH1 BAG4 ACOX1 TRMT10C ZNF33B PRADC1 ESF1 GALNT4 GK3 CLDN18 GTF3A CBX1 SNX13 SLC39A5 TSPAN14 GLDN BOD1 CLRN3 PPP1R11 SRSF10 FAM86B1 LDLRAP1 TMEM220 DLG5 SEMA6A IL13RA1 ZNF507 CWF19L2 ZBED8L SCRN1 MTARC2 EML6 MRPL35 ABCC5 NHERF1 CRACR2B SMIM15 MBNL3 DROSHA IKZF5 SVIP TTC39B MBOAT2 IL1B HNRNPC TMEM192 METRNL CAPN8 DNAJC10 LPCAT4 HINT2 WDFY1 CYB5A ACSS2 DAB1 ENSA KIF3B OSBPL8 SPSB1 TPK1 PPIG NDUFAF2 LNPK FAM89A ZDHHC2 PRTFDC1 CUEDC2 GDPD5 SLC35C1 SDCCAG8 ANO1 ATP6V1E2 ABHD15 PLRG1 PHOSPHO2 ZFP62 KREMEN1 ROMO1 BTNL9 MYOF MYRFL PLCD3 UCHL1 ZNF814 RCN2 GABPA TMEM106B RPA1 RBIS ROBO2 SUMF1 NICN1 COBLL1 NOPCHAP1 MRPL50 BRAF PPP1R15A PRRC1 TOMM5 FANCL ZSWIM5 REEP3 RBBP9 ASH1L MRPL41 ATL3 ZC3HAV1L FOXA2 NUDT12 MRPL36 GATM NSUN3 EID2 ARHGAP18 EMC7 ERICH5 ABTB3 ANXA1 SLC35A3 OXLD1 TRIQK BLZF1 SLC25A23 TRNP1 CREG1 MS4A8 SENP2 MMEL1 FRAS1 FOSL2 DNAJC19 ITGA3 SNRPE USP53 CBX5 URI1 CRYGS MBD3 EMP2 SNTB1 WFS1 ACSF2 MID1IP1 TVP23B CTBS GDA VBP1 TRIM73 BAG5 RBM8A CELF1 UQCR10 CMC4 SPECC1 MAPK14 ERFE VANGL1 DHRS9
